Paper: PMC6695451
Source: Rummagene, which extracts columns of genes from supplementary tables. Genes are given as human symbols even where the study used another organism, and not in the table's order.

Column: 41467_2019_11596_MOESM2_ESM.xlsx-Supplementary_Data_1-Unnamed_3; 41467_2019_Article_11596.nxml--Gene_in_or_near_Region_of_association
Caption: GWAS (GWAS3: 3254 cases and 63,252 controls). In addition, we reanalyzed the previous GWASs (GWAS**1**)  Supplementary Data 1
Genes (13): PLXNA2 ARF1 KIF24 MTMR11 FTO BNC2 TBX1 CSMD1 CREB5 ABO ADGRG6 NT5DC1 CDH13

Column: 41467_2019_11596_MOESM6_ESM.xlsx-Supplementary_Data_5-Unnamed_3
Caption: of male case samples was limited, we conducted a female-specific meta-analysis of the GWASs (**5**)  Supplementary Data 5
Genes (9): ABO SEC16B BOC CSMD1 MTMR11 ARF1 BNC2 PLXNA2 ADGRG6
